Paper: PMC6558267
Source: Rummagene, which extracts columns of genes from supplementary tables. Genes are given as human symbols even where the study used another organism, and not in the table's order.

Column: v1.xml-Table_1-Unnamed_8
Genes (14): TRMU MTRFR ELAC2 EARS2 MTO1 MGME1 TK2 AARS2 RMND1 YARS2 MTFMT PUS1 ETHE1 SCO2
